Paper: PMC6988322
Source: Rummagene, which extracts columns of genes from supplementary tables. Genes are given as human symbols even where the study used another organism, and not in the table's order.

Column: 12931_2020_1295_MOESM1_ESM.docx-2-Gene
Caption: population. Asthma BRIDGE participants are taken from the EVE network of asthma genetic studies [**1**]  Additional file 1. Supplementary Methods, Results, Discussion, and Tables
Genes (244): ABCC10, ABHD10, ABLIM2, ACTBL2, ACYP1, AGR2, AHCTF1, AIPL1, ALKBH3, AMN, ANAPC13, ANGPT2, ANOS1, AP2S1, APBB2, APTX, ART5, ATG10, ATRN, AURKC, BAP1, BCL2, BCR, BRD8, BRIX1, BTF3L4, CACNG6, CACYBP, CARNS1, CBX2, CCDC127, CCDC57, CCNE1, CCR2, CD247, CD34, CD3D, CDC14C, CDK5RAP1, CEMIP, CHMP2B, CLC, CLIP4, CLN5, CNMD, COL4A4, COMMD1, COQ2, COX20, CPA4, CPSF4, CRYZL1, CST1, CTDSP1, CYP2C19, DDX19A, DDX53, DEFB132, DHTKD1, DHX57, DMP1, DMRT3, DNHD1, DUT, ENTR1, FAM174A, FAM90A10, FBXO21, FHOD3, FOXI2, GCNT2, GDNF, GGCT, GGT6, GIPC2, GK, GLTPD2, GPR173, GPX5, GRIK2, GRIN3B, H2AC18, H2AC19, H4C13, HAGH, HARS2, HSFY2, HYLS1, IFFO1, IFT20, IL32, INSR, IZUMO1, KATNB1, KCND3, KCNIP1, KCNK10, KCNK15, KIRREL2, KLK13, KRT34, KRT71, LAMP2, LILRB1, LMBR1, LMTK1, LSM12, LST1, MAP6, MAPK14, MAPK8, MB, MEGF10, MELTF, METTL21A, MICU1, MIIP, MOB4, MRC1, MRPL35, MSMB, MUC6, NAA35, NAT1, NECAB3, NFATC2IP, NMRK2, NOP2, NPAT, NPHP1, NPR1, NRN1L, NSL1, NTRK2, ODAD4, OGFR, OR13C5, OR1I1, OR2A7, OR4K17, OR5D14, OSBPL1A, OSBPL9, OTUB1, PANX2, PCDHGC4, PDE11A, PDE8A, PHF12, PIBF1, PLCG1, PLS3, PLXNA4, PNPLA8, POLR1H, POLR2G, POMT2, POMZP3, PPCDC, PPIP5K1, PRPS1, PRSS35, PRSS54, PTPRQ, PTTG2, QRFP, RAI1, RALGAPA2, RAP1GAP2, RCC2, RFC5, RGL2, RGS3, RPL34, RS1, RSPH10B, RSPO2, RSPRY1, SACK1C, SAT2, SCAND3, SCARA5, SCN1B, SEC31B, SKA2, SLC12A6, SLC25A51, SLC27A6, SLC29A2, SLC36A3, SLC45A3, SLC4A8, SLC66A1, SMARCD1, SNUPN, SPANXN5, SPINK1, SPRY1, SSBP3, SSX5, SYCN, SYP, SYT15, TANK, TARP, TAS2R20, TBC1D3G, TBKBP1, TGIF1, TIPE3, TJP3, TMEM106B, TMEM37, TMPRSS3, TMTC1, TOMM20, TRIB3, TRMT2A, TSC22D2, TSKS, TUBGCP6, TUSC2, U2AF1L4, ULBP2, UQCRHL, USH2A, USP14, VPS26B, VPS41, WDFY3, WFDC1, WFDC2, WWTR1, ZDHHC6, ZDHHC9, ZKSCAN5, ZMYND19, ZNF274, ZNF335, ZNF383, ZNF441, ZNF507, ZNF705D, ZSWIM8
